Gene lists read by software from the paper's tables and supplementary files (Rummagene). Names were converted to human gene symbols, whatever the organism studied; row order is not kept.

Genes (5): GLS GLUD1 GOT1 GPT2 SLC1A5
Column: pone.0354937.s003.xlsx-S1_Table-Unnamed_1; pone.0354937.s004.xlsx-S2_Table-Unnamed_1; pone.0354937.s004.xlsx-Cliffs_delta-Unnamed_1; pone.0354937.s005.xlsx-S3_Table-Unnamed_1

Paper: PMC13652231
